Paper: PMC9888347 (part 4 of 4)
Source: Rummagene, which extracts columns of genes from supplementary tables. Genes are given as human symbols even where the study used another organism, and not in the table's order.

Column: 41375_2023_1824_MOESM3_ESM.xlsx-11-gene
Caption: To unravel the biological underpinnings, we performed scRNA-seq on the BAL sample including 6,04**2**  Supplementary Table 2
Genes (1863): A1BG, ABCB9, ABCE1, ABCF1, ABCG2, ABHD12, ABLIM1, ABRACL, ACADM, ACAT1, ACTG1, ACTL8, ACTR2, ACY3, ADA, ADAM10, ADAR, ADGRE2, ADGRE5, ADH5, ADI1, ADM, ADRM1, ADSS2, ADTRP, AFF4, AHNAK, AIDA, AIMP1, AIP, AIRIM, AKAP13, AKAP19, AKAP8L, AKR7A2, ALDH1L2, ALDH6A1, ALDH9A1, ALDOA, ALG14, ALG2, ALKBH7, ALYREF, ANAPC11, ANAPC15, ANAPC16, ANAPC5, ANG, ANKDD1A, ANKRD10, ANKRD11, ANKRD12, ANKRD17, ANKRD28, ANKRD36, ANKRD36C, ANKRD37, ANKRD39, ANP32A, ANP32E, ANXA2, ANXA6, AP1S1, AP2B1, AP2S1, AP3S1, APBB1IP, APEX1, APH1A, APP, APPL1, ARCN1, AREG, ARF4, ARF5, ARFGAP3, ARFGEF3, ARGLU1, ARHGAP30, ARHGAP4, ARHGAP5, ARHGDIA, ARHGEF2, ARID1A, ARID1B, ARID3A, ARID5A, ARID5B, ARIH2, ARL1, ARL14EP, ARL3, ARL4A, ARL5A, ARL6IP4, ARL6IP5, ARL8A, ARLN, ARMC10, ARMCX3, ARPC1A, ARPC2, ARPC5, ARPC5L, ARPP19, ARV1, ASH1L, ASS1, ATF3, ATF5, ATF6, ATG2A, ATIC, ATM, ATOX1, ATP1B1, ATP2A2, ATP2B1, ATP5F1A, ATP5F1B, ATP5F1D, ATP5F1E, ATP5IF1, ATP5MC1, ATP5MC2, ATP5MC3, ATP5ME, ATP5MF, ATP5MJ, ATP5MK, ATP5PB, ATP5PD, ATP5PF, ATP6V0E1, ATP6V0E2, ATP6V1E1, ATP6V1F, ATP8B2, ATRAID, ATXN2, AZGP1, B3GAT3, B4GALT1, BAD, BAG1, BANF1, BARX2, BASP1, BBC3, BBLN, BCL2, BCL2L1, BCL2L11, BCLAF1, BET1, BET1L, BEX2, BEX5, BIN2, BIRC2, BIRC3, BLK, BLOC1S2, BLOC1S6, BLVRB, BMP8B, BOLA3, BPNT2, BRI3, BRI3BP, BRMS1, BSG, BST2, BTBD3, BTF3, BTG1, BTG2, BTG3, BTK, BUB3, BUD31, C11orf24, C11orf58, C11orf71, C11orf96, C12orf57, C12orf75, C15orf61, C1QBP, C2, C6orf62, C8orf33, CACYBP, CADPS2, CALHM6, CALM1, CALM2, CALR, CALU, CANX, CAP1, CAPZA1, CASP4, CAST, CAV1, CAV2, CAVIN3, CBR1, CBX5, CCDC112, CCDC144A, CCDC167, CCDC32, CCDC6, CCDC69, CCDC85B, CCDC88A, CCDC88B, CCDC88C, CCL1, CCL3, CCL3L1, CCL4, CCL5, CCNB1IP1, CCND1, CCND2, CCND3, CCNL1, CCNL2, CCPG1, CCR1, CCT2, CCT3, CCT5, CCT6A, CD164, CD200, CD27, CD28, CD320, CD37, CD38, CD44, CD47, CD48, CD59, CD63, CD74, CD79A, CD81, CD9, CD99, CDC42, CDC42SE2, CDC73, CDK2AP2, CDK6, CDKN1A, CDKN1C, CDKN2A, CDKN2C, CDS2, CDV3, CEBPG, CEBPZ, CENPC, CENPX, CEP128, CEP350, CEP97, CERK, CFAP97, CFL1, CFLAR, CHAC1, CHCHD1, CHCHD2, CHCHD4, CHCHD7, CHD2, CHD4, CHID1, CHLSN, CHML, CHMP4A, CHPF, CHST12, CHST15, CHTOP, CHURC1, CIRBP, CISD1, CISD2, CISD3, CKAP4, CKLF, CKS1B, CLCC1, CLDN3, CLEC2B, CLEC7A, CLINT1, CLK1, CLK4, CLPTM1, CLTC, CMBL, CMSS1, CNDP2, CNPY2, COA3, COA4, COA6, COBLL1, COG2, COG3, COMMD1, COMMD3, COMT, COPA, COPB1, COPB2, COPG1, COPS9, COPZ1, COQ4, CORO1A, CORO1B, CORO7, COX14, COX17, COX20, COX4I1, COX5A, COX5B, COX6A1, COX6B1, COX6C, COX7A2, COX7B, COX7C, COXFA4, CPNE3, CPNE5, CPSF2, CREB3L2, CREBRF, CRELD2, CRIP1, CRTAP, CRYBB1, CSAG1, CSDE1, CSK, CSNK1G2, CSNK1G3, CSNK2A1, CSRNP1, CST3, CST6, CSTB, CTAG2, CTBS, CTNNAL1, CTNNB1, CTSB, CTSD, CTSF, CTSH, CTSO, CTSS, CTSW, CUTA, CXCR4, CYBA, CYCS, CYLD, CYRIA, CYRIB, CYTIP, CYTL1, DAB2, DAD1, DAP3, DAPK1, DARS1, DAZAP1, DBI, DCAF13, DCPS, DCTN3, DDA1, DDT, DDX1, DDX11, DDX17, DDX18, DDX21, DDX24, DDX27, DDX39A, DDX59, DECR1, DEDD2, DENND10, DENND2C, DENND3, DENR, DEPTOR, DERL1, DERL3, DESI1, DESI2, DFFA, DHFR, DHRS7, DKK1, DNAJB6, DNAJC1, DNAJC10, DNAJC15, DNAJC19, DNAJC4, DNAJC8, DNPH1, DOK3, DPEP1, DPH7, DPM3, DPP7, DPY19L1, DPY30, DRAP1, DSTN, DTWD1, DUS1L, DUSP2, DUSP22, DUSP23, DUSP5, DUSP6, DYNC1I2, DYNLL1, EBNA1BP2, ECH1, ECHDC1, ECHS1, ECI2, EDEM1, EDEM3, EEF1B2, EEF2KMT, EHD1, EID1, EIF1, EIF1AD, EIF1AX, EIF1AY, EIF1B, EIF2AK1, EIF2AK3, EIF2B3, EIF2S1, EIF2S2, EIF2S3, EIF3A, EIF3E, EIF3F, EIF3G, EIF3J, EIF3K, EIF3L, EIF3M, EIF4A2, EIF4B, EIF4EBP1, EIF4EBP2, EIF4G1, EIF4G2, EIF4H, EIF5B, ELF1, ELL2, ELOB, ELOC, ELP5, EMB, EMC2, EMC4, EMC6, EMC7, EML4, ENO1, ENSA, ENY2, EPAS1, EPB41, EPC1, EPHX1, EPRS1, ERAP2, ERGIC1, ERGIC2, ERGIC3, ERH, ERLEC1, ERN1, ESF1, ESR1, ESYT1, ETFB, EVA1B, EXOSC1, EZR, F12, FABP5, FAM107B, FAM114A2, FAM120A, FAM13A, FAM162A, FAM174B, FAM32A, FAM3C, FARSB, FAU, FBH1, FBL, FBP1, FBXO16, FBXO22, FBXW7, FCMR, FCRL2, FDPS, FDX1, FEM1B, FERMT3, FGD4, FH, FICD, FIS1, FKBP11, FKBP2, FKBP3, FKBP4, FKBP8, FMC1, FMN1, FMNL1, FNBP1, FNIP1, FOS, FOXN3, FOXO3, FOXP1, FRZB, FSAF1, FTH1, FUBP1, FUCA2, FUNDC2, FXN, G0S2, G3BP1, G3BP2, GAB1, GABARAPL1, GABPB1, GADD45A, GADD45B, GADD45GIP1, GALK2, GALNT2, GAPDH, GAR1, GART, GAS6, GATM, GDI2, GDPD3, GEMIN6, GFPT1, GIGYF1, GIGYF2, GLCCI1, GLMP, GLRX2, GLT8D1, GLUL, GMFG, GNAS, GNG7, GNL3, GNPDA1, GNPNAT1, GOLGA3, GOLM2, GOLPH3L, GOPC, GOSR2, GPANK1, GPATCH4, GPBP1, GPR137, GPRIN3, GPX4, GRB2, GRK2, GRN, GRPEL1, GSPT1, GSTK1, GSTO1, GTF2A1, GTF2A2, GTF2E2, GTF2H5, GTF3C6, GUK1, GULP1, H1-10, H1-2, H1-3, H1-4, H2AJ, H3-3A, H3-3B, H4C3, HACD3, HADHA, HADHB, HAPLN3, HAX1, HBP1, HCST, HDAC2, HDAC9, HDDC2, HDGF, HDLBP, HERPUD1, HERPUD2, HEXB, HGF, HIBCH, HIGD2A, HLA-A, HLA-B, HLA-C, HLA-DMA, HLA-DPA1, HLA-DPB1, HLA-DQA1, HLA-DQA2, HLA-DQB1, HLA-DRA, HLA-DRB1, HLA-DRB5, HLA-E, HM13, HMGB1, HMGB2, HMGB3, HMGN2, HMGN3, HNRNPA0, HNRNPA1, HNRNPA2B1, HNRNPA3, HNRNPAB, HNRNPC, HNRNPD, HNRNPDL, HNRNPH1, HNRNPH3, HNRNPK, HNRNPR, HNRNPU, HOMER3, HP1BP3, HPF1, HSBP1, HSD17B10, HSDL2, HSP90AA1, HSP90AB1, HSP90B1, HSPA13, HSPA5, HSPA9, HSPB1, HSPD1, HSPE1, HUWE1, HYCC1, HYCC2, HYKK, HYOU1, IARS1, IARS2, IBTK, ICAM2, ICAM3, ICE2, ID2, ID3, IDH2, IDS, IDUA, IER2, IFI16, IFI27, IFI27L1, IFI27L2, IFI6, IFITM1, IFITM2, IFNAR1, IFNAR2, IFNGR1, IFNGR2, IFRD1, IFT57, IGF1, IK, IKBIP, IKZF1, IKZF3, IL10RA, IL16, IL2RG, IL6R, ILF3, IMP3, INAVA, INPP4A, INSR, IP6K1, IPO7, IQGAP1, IQGAP2, IRAG2, IRF1, IRF2, IRF2BP2, IRF2BPL, IRF4, IRF7, ISCA1, ISG15, ISG20L2, ITGA8, ITGAE, ITGB1, ITGB7, ITM2A, ITM2B, IVD, JADE1, JCHAIN, JMJD1C, JMY, JOSD2, JPT1, JSRP1, JTB, JUN, JUNB, JUND, KCMF1, KCNK1, KCNK6, KCNN3, KDELR1, KDELR3, KGD4, KIAA0040, KIAA1217, KIF21A, KLF10, KLF13, KLF2, KLF3, KLF6, KLHL24, KMT2A, KMT2C, KMT2E, KNOP1, KPNB1, KRAS, KRT10, KRT18, KRT8, KRTCAP2, KTN1, LAGE3, LAIR1, LAMP1, LAMP5, LAMTOR1, LAMTOR2, LAMTOR5, LAP3, LAPTM5, LARP1, LARP1B, LARP4, LARS1, LCP1, LDHA, LDHB, LENG8, LGALS1, LGALS3BP, LGMN, LILRB4, LIMD2, LITAF, LLPH, LMAN1, LMAN2, LMF1, LMO4, LPCAT4, LPIN1, LRIF1, LRPPRC, LRRC58, LRRC59, LRRFIP1, LSAMP, LSM1, LSM10, LSM2, LSM3, LSM7, LSP1, LSR, LTB, LTN1, LY96, LYAR, LYPLAL1, LYRM2, MAFB, MAFF, MAGEA3, MAGED1, MAGI2, MAGOHB, MAGT1, MAN1A1, MAN1A2, MAN2A1, MANEA, MANF, MAP1LC3B, MAP2K3, MAP3K13, MAP3K8, MAP7D3, MAPKAPK2, MARCHF6, MARCHF9, MARCKS, MARCKSL1, MAT2A, MAT2B, MBNL1, MCEE, MCM7, MCRIP1, MCRIP2, MCTS1, MCUR1, MDH1, MDM2, MED10, MED31, MEI1, MESD, MESP1, METAP2, METTL5, MEX3C, MFAP1, MGAT2, MGAT4B, MGLL, MGST2, MGST3, MIA2, MIA3, MIB1, MICOS10, MID1IP1, MIEF1, MINDY2, MKNK2, MLC1, MLEC, MLLT3, MLX, MMADHC, MOB2, MPC1, MPC2, MPG, MPHOSPH10, MPI, MPLKIP, MRPL1, MRPL14, MRPL18, MRPL19, MRPL20, MRPL22, MRPL23, MRPL24, MRPL27, MRPL32, MRPL33, MRPL34, MRPL35, MRPL36, MRPL40, MRPL42, MRPL51, MRPL52, MRPL54, MRPL55, MRPL57, MRPS10, MRPS14, MRPS16, MRPS18A, MRPS18B, MRPS18C, MRPS21, MRPS23, MRPS33, MRPS34, MRPS5, MRPS9, MRTO4, MSL3, MSN, MSRB2, MSTO1, MT-ATP6, MT-CO1, MT-CO2, MT-CO3, MT-CYB, MT-ND1, MT-ND2, MT-ND3, MT-ND4, MT-ND4L, MT-ND5, MT-ND6, MT2A, MTA1, MTAP, MTCH1, MTDH, MTHFD2, MTIF3, MTLN, MTPN, MTR, MTURN, MYC, MYL12B, MYL6, MYO5A, MZB1, MZT2A, N4BP2L1, NAA38, NABP1, NAGK, NAMPT, NANS, NAP1L1, NARF, NARS1, NAXE, NCBP2AS2, NCF4, NCKAP1L, NCSTN, NDUFA1, NDUFA2, NDUFA3, NDUFA8, NDUFAB1, NDUFAF1, NDUFAF2, NDUFAF3, NDUFAF8, NDUFB1, NDUFB10, NDUFB11, NDUFB2, NDUFB3, NDUFB4, NDUFB6, NDUFC1, NDUFS1, NDUFS2, NDUFS5, NDUFV1, NDUFV2, NDUFV3, NEDD4L, NEDD8, NELFE, NENF, NES, NFATC2IP, NFE2L2, NFKB2, NFKBIA, NFKBIZ, NFXL1, NHERF1, NHLRC3, NHP2, NICOL1, NIFK, NINJ1, NKTR, NME1, NMT1, NOC3L, NOL7, NOLC1, NOP10, NOP14, NOP53, NOP56, NOP58, NOPCHAP1, NPC2, NPDC1, NPM1, NPM3, NR1D2, NR1H2, NR4A1, NRP2, NSA2, NSRP1, NT5C, NT5DC2, NTHL1, NUAK1, NUCB1, NUCB2, NUCKS1, NUCLEOLIN, NUDT4, NUDT5, NUFIP2, NUGGC, NUS1, NXPE3, OAS1, OAS2, OAT, OAZ1, OCIAD1, ODC1, OGA, OR7C1, ORAI2, ORC3, ORMDL2, OSER1, OST4, OSTC, OTUD1, OTULIN, OTULINL, OXA1L, P2RX5, P2RX7, PA2G4, PABPC1, PABPC4, PABPN1, PAGE2B, PAGE5, PAICS, PAIP1, PAIP2, PAIP2B, PAK1IP1, PAK2, PALD1, PAN3, PAPSS2, PARK7, PARM1, PARP1, PARP14, PAXX, PBRM1, PCBP1, PCBP2, PCDH9, PCF11, PCGF5, PCIF1, PCMT1, PCOLCE2, PCYOX1, PDCD11, PDCD2, PDCD5, PDCD6, PDCD7, PDE3B, PDE4B, PDHB, PDIA3, PDIA4, PDIA6, PDXK, PEBP1, PELI1, PER1, PET100, PEX16, PFDN2, PFDN4, PFDN6, PGLYRP2, PGRMC2, PHACTR1, PHACTR4, PHF1, PHF19, PHF20L1, PHPT1, PIGF, PIGK, PIGP, PIM1, PIM3, PIN1, PIN4, PITX1, PKHD1L1, PKP2, PLAAT3, PLAC8, PLEKHJ1, PLPP5, PM20D2, PMAIP1, PMEPA1, PMM2, PMVK, PNISR, PNO1, PNP, PNPLA8, PNRC2, POGZ, POLR1D, POLR1G, POLR2A, POLR2F, POLR2I, POLR2J3, POLR2K, POLR2L, POLR3K, POP5, POPDC3, POU2AF1, POU2F2, PPA1, PPAT, PPCDC, PPCS, PPDPF, PPIB, PPM1K, PPP1CC, PPP1R15A, PPP1R2, PPP2R2A, PPP3CA, PPP3CC, PPP4R3B, PPP6C, PRCP, PRDM1, PRDM5, PRDX1, PRDX3, PRDX4, PREB, PRELID1, PRKACB, PRKAR2A, PRKCA, PRKDC, PRMT2IP, PRMT5, PRNP, PRPF6, PRPF8, PRR13, PRR7, PRXL2A, PRXL2C, PSAP, PSMA3, PSMA4, PSMA5, PSMA7, PSMB1, PSMB2, PSMB4, PSMB5, PSMB8, PSMD1, PSMD10, PSMD14, PSMD4, PSME1, PSME2, PSMG2, PSMG4, PTBP1, PTCD3, PTGES3, PTMA, PTN, PTPN6, PTPN7, PTPRC, PTRH2, PURA, PUS7L, PYCR2, PYGB, QPRT, QTRT1, R3HDM4, RAB10, RAB11B, RAB11FIP1, RAB30, RAB36, RAC2, RAD1, RAD23A, RAD9A, RALBP1, RALGPS2, RALY, RAN, RAPGEF1, RAPGEF2, RARS2, RASGRP3, RASSF1, RASSF5, RBBP4, RBCK1, RBFA, RBIS, RBM25, RBM28, RBM3, RBM33, RBM38, RBM39, RBM4, RBM46, RBM47, RBM8A, RBMS1, RBPJ, RBX1, RCN1, REEP3, REL, RELA, RELB, RELN, RER1, RESF1, REX1BD, REXO2, RFC1, RGCC, RGS1, RHEB, RHEX, RHOA, RHOB, RHOH, RIC3, RICTOR, RINL, RIOX2, RIPK2, RMDN1, RNASE6, RND3, RNF10, RNF114, RNF126, RNF181, RNF7, RNMT, RNPEPL1, ROMO1, RPAP2, RPF2, RPL10, RPL10A, RPL12, RPL13, RPL13A, RPL14, RPL18, RPL18A, RPL21, RPL22, RPL22L1, RPL23, RPL23A, RPL26, RPL27, RPL27A, RPL29, RPL30, RPL31, RPL34, RPL35, RPL35A, RPL36, RPL36A, RPL36AL, RPL37, RPL37A, RPL38, RPL39, RPL4, RPL41, RPL5, RPL6, RPL7, RPL7L1, RPL9, RPLP0, RPLP1, RPLP2, RPN1, RPN2, RPP25, RPP38, RPRD2, RPS10, RPS11, RPS12, RPS14, RPS15A, RPS16, RPS18, RPS19BP1, RPS2, RPS20, RPS21, RPS23, RPS24, RPS25, RPS27, RPS27L, RPS28, RPS29, RPS3, RPS4X, RPS4Y1, RPS6, RPS6KB2, RPS8, RRAGD, RRAS2, RRBP1, RRP15, RRP1B, RSBN1L, RSL1D1, RTF1, RTN4, RUVBL1, RWDD1, RWDD4, RXYLT1, S100A11, S100A13, S100A4, S100A6, S1PR4, SAMD9L, SAP18, SAR1A, SARAF, SAT1, SBDS, SCAF11, SCAMP3, SCAND1, SCARB2, SCD, SCFD1, SCO2, SCYL1, SDAD1, SDC1, SDF2L1, SDF4, SDHB, SDHC, SEC11C, SEC13, SEC23B, SEC24D, SEC31A, SEC61B, SEC61G, SEC62, SEC63, SEL1L, SEL1L3, SELENOM, SELENOP, SELENOS, SELENOT, SELPLG, SEM1, SEMA4A, SEPTIN1, SEPTIN11, SEPTIN6, SERBP1, SERF2, SERP1, SET, SF1, SF3A2, SF3B2, SF3B5, SF3B6, SFN, SFPQ, SFT2D1, SFXN1, SGTA, SH3BP5, SH3GLB1, SH3GLB2, SHC1, SHFL, SIK3, SIL1, SIVA1, SKIC3, SKIC8, SLC15A3, SLC16A10, SLC1A5, SLC25A20, SLC25A36, SLC25A5, SLC25A6, SLC30A7, SLC35F2, SLC38A1, SLC38A5, SLC39A4, SLC39A8, SLC40A1, SLC50A1, SLC71A1, SLC9D1, SLCO4A1, SLIRP, SLTM, SMAD5, SMAP2, SMARCA2, SMC3, SMIM14, SMIM19, SMIM20, SMIM26, SMIM7, SMOX, SMPDL3B, SMYD3, SNAPC5, SNRNP70, SNRPA1, SNRPB2, SNRPC, SNRPD1, SNRPD2, SNRPD3, SNRPE, SNRPF, SNRPG, SNRPN, SNU13, SNX18, SNX5, SNX6, SNX9, SOD1, SON, SP100, SPAG4, SPATS2, SPCS1, SPCS2, SPCS3, SPECC1, SPINT2, SPOCK2, SPOP, SPRED1, SPSB3, SPTSSA, SQSTM1, SRA1, SRD5A3, SREK1, SRGN, SRM, SRP14, SRP19, SRP54, SRP72, SRPK1, SRPRA, SRPRB, SRRM1, SRSF10, SRSF2, SRSF9, SSB, SSBP1, SSBP4, SSH2, SSNA1, SSR1, SSR2, SSR3, SSR4, ST13, ST14, ST3GAL5, ST6GAL1, ST6GALNAC6, STARD10, STARD7, STAT3, STIP1, STK17A, STK17B, STK4, STRAP, STT3A, STUB1, STX11, STX5, SUB1, SUCLG1, SUMO2, SUN1, SUPT16H, SURF4, SURF6, SVOP, SYK, SYNC, SYNCRIP, SYNE3, SYNM, SYNRG, SYTL1, TAF10, TAF12, TAF6L, TAF7, TAF9, TAMALIN, TANC1, TAP1, TAPBP, TARS1, TASOR2, TATDN1, TBC1D9, TBCA, TBCEL, TBXAS1, TCEA1, TCEAL4, TCEAL8, TCF4, TDG, TENT5C, TES, TET1, TEX9, TFAM, TFEB, THEM4, THOC7, TIMCC, TIMM10, TIMM17A, TIMM8B, TIMMDC1, TIMP1, TIMP2, TIPRL, TJP1, TLE1, TLE4, TLE5, TLK1, TLN1, TLNRD1, TLR4, TM9SF2, TM9SF3, TMA16, TMBIM4, TMBIM6, TMCO1, TMED10, TMED2, TMED9, TMEM106B, TMEM106C, TMEM123, TMEM147, TMEM14B, TMEM14C, TMEM156, TMEM160, TMEM165, TMEM167A, TMEM214, TMEM223, TMEM230, TMEM238, TMEM243, TMEM256, TMEM258, TMEM259, TMEM45A, TMEM50A, TMEM59, TMEM63A, TMEM9, TMEM9B, TMSB10, TMSB4X, TMT1A, TMUB1, TMX1, TNFAIP3, TNFRSF13B, TNFRSF14, TNFRSF17, TNIP1, TNPO1, TNS3, TOB1, TOMM20, TOMM5, TOMM7, TOP1, TOR3A, TP53I11, TPD52, TPM3, TPM4, TPR, TPST2, TRA2A, TRAF3IP3, TRAF4, TRAM1, TRAPPC3, TRIB1, TRIM27, TRIM44, TRIM47, TRIM55, TRIP11, TRIR, TRMT10C, TRPV3, TSC22D3, TSEN15, TSHR, TSLIG1, TSLIG3A, TSNAX, TSPO, TSPYL2, TSR1, TSSC4, TSTD1, TTC1, TTC3, TUBA1B, TUBB, TUBB4B, TXLNA, TXN, TXNDC17, TXNIP, TXNRD1, TYMP, TYW3, TZMP1, U2AF1, U2AF1L4, UAP1, UBA1, UBA52, UBALD2, UBAP2, UBAP2L, UBC, UBE2A, UBE2B, UBE2D2, UBE2D3, UBE2G1, UBE2G2, UBE2H, UBE2I, UBE2K, UBE2M, UBE2Q1, UBIAD1, UBL5, UBTF, UBXN1, UBXN4, UBXN6, UCHL5, UCP2, UFC1, UFL1, UFM1, UFSP2, UGGT1, UHMK1, UQCC2, UQCC3, UQCC5, UQCR10, UQCR11, UQCRB, UQCRC1, UQCRFS1, UQCRH, UQCRQ, USF2, USO1, USP12, USP14, USP7, UTP11, VAMP2, VARS1, VCP, VDAC3, VEGFA, VEGFB, VIM, VKORC1, VKORC1L1, VOPP1, VPS13C, VPS28, VPS36, VPS37B, VPS51, VSIR, WASF2, WASHC4, WDR12, WDR3, WDR43, WDR74, WFS1, WHAMM, WHRN, WIPF1, WIPI2, WNK1, WNT5A, WTAP, XBP1, XIAP, XRCC5, XRRA1, YIPF2, YME1L1, YPEL5, YTHDF2, YWHAE, YWHAG, YWHAH, YWHAZ, YY1, ZBP1, ZBTB38, ZC3H11A, ZC3H15, ZCRB1, ZDHHC14, ZFAND2A, ZFAND6, ZFP36, ZFP36L2, ZFPL1, ZKSCAN1, ZNF106, ZNF207, ZNF22, ZNF32, ZNF322, ZNF37A, ZNF428, ZNF593, ZNF595, ZNF664, ZNF706, ZNF770, ZNF800, ZNHIT6, ZNRD2, ZRANB2

Column: 41375_2023_1824_MOESM3_ESM.xlsx-11-ENSEMBL_ID
Caption: To unravel the biological underpinnings, we performed scRNA-seq on the BAL sample including 6,04**2**  Supplementary Table 2
Genes (1851): A1BG, ABCB9, ABCE1, ABCF1, ABCG2, ABHD12, ABLIM1, ABRACL, ACADM, ACAT1, ACTG1, ACTL8, ACTR2, ACY3, ADA, ADAM10, ADAR, ADGRE2, ADGRE5, ADH5, ADI1, ADM, ADRM1, ADSS2, ADTRP, AFF4, AHNAK, AIDA, AIMP1, AIP, AIRIM, AKAP13, AKAP19, AKAP8L, AKR7A2, ALDH1L2, ALDH6A1, ALDH9A1, ALDOA, ALG14, ALG2, ALKBH7, ALYREF, ANAPC11, ANAPC15, ANAPC16, ANAPC5, ANG, ANKDD1A, ANKRD10, ANKRD11, ANKRD12, ANKRD17, ANKRD28, ANKRD36, ANKRD36C, ANKRD37, ANKRD39, ANP32A, ANP32E, ANXA2, ANXA6, AP1S1, AP2B1, AP2S1, AP3S1, APBB1IP, APEX1, APH1A, APP, APPL1, ARCN1, AREG, ARF4, ARF5, ARFGAP3, ARFGEF3, ARGLU1, ARHGAP30, ARHGAP4, ARHGAP5, ARHGDIA, ARHGEF2, ARID1A, ARID1B, ARID3A, ARID5A, ARID5B, ARIH2, ARL1, ARL14EP, ARL3, ARL4A, ARL5A, ARL6IP4, ARL6IP5, ARL8A, ARLN, ARMC10, ARMCX3, ARPC1A, ARPC2, ARPC5, ARPC5L, ARPP19, ARV1, ASH1L, ASS1, ATF3, ATF5, ATF6, ATG2A, ATIC, ATM, ATOX1, ATP1B1, ATP2A2, ATP2B1, ATP5F1A, ATP5F1B, ATP5F1D, ATP5F1E, ATP5IF1, ATP5MC1, ATP5MC2, ATP5MC3, ATP5ME, ATP5MF, ATP5MJ, ATP5MK, ATP5PB, ATP5PD, ATP5PF, ATP6V0E1, ATP6V0E2, ATP6V1E1, ATP6V1F, ATP8B2, ATRAID, ATXN2, AZGP1, B3GAT3, B4GALT1, BAD, BAG1, BANF1, BARX2, BASP1, BBC3, BBLN, BCL2, BCL2L1, BCL2L11, BCLAF1, BET1, BET1L, BEX2, BEX5, BIN2, BIRC2, BIRC3, BLK, BLOC1S2, BLOC1S6, BLVRB, BMP8B, BOLA3, BPNT2, BRI3, BRI3BP, BRMS1, BSG, BST2, BTBD3, BTF3, BTG1, BTG2, BTG3, BTK, BUB3, BUD31, C11orf24, C11orf58, C11orf71, C11orf96, C12orf57, C12orf75, C15orf61, C1QBP, C2, C6orf62, C8orf33, CACYBP, CADPS2, CALHM6, CALM1, CALM2, CALR, CALU, CANX, CAP1, CAPZA1, CASP4, CAST, CAV1, CAV2, CAVIN3, CBR1, CBX5, CCDC112, CCDC144A, CCDC167, CCDC32, CCDC6, CCDC69, CCDC85B, CCDC88A, CCDC88B, CCDC88C, CCL1, CCL3, CCL3L3, CCL4, CCL5, CCNB1IP1, CCND1, CCND2, CCND3, CCNL1, CCNL2, CCPG1, CCR1, CCT2, CCT3, CCT5, CCT6A, CD164, CD200, CD27, CD28, CD320, CD37, CD38, CD44, CD47, CD48, CD59, CD63, CD74, CD79A, CD81, CD9, CD99, CDC42, CDC42SE2, CDC73, CDK2AP2, CDK6, CDKN1A, CDKN1C, CDKN2A, CDKN2C, CDS2, CDV3, CEBPG, CEBPZ, CENPC, CENPX, CEP128, CEP350, CEP97, CERK, CFAP97, CFL1, CFLAR, CHAC1, CHCHD1, CHCHD2, CHCHD4, CHCHD7, CHD2, CHD4, CHID1, CHLSN, CHML, CHMP4A, CHPF, CHST12, CHST15, CHTOP, CHURC1, CIRBP, CISD1, CISD2, CISD3, CKAP4, CKLF, CKS1B, CLCC1, CLDN3, CLEC2B, CLEC7A, CLINT1, CLK1, CLK4, CLPTM1, CLTC, CMBL, CMSS1, CNDP2, CNPY2, COA3, COA4, COA6, COBLL1, COG2, COG3, COMMD1, COMMD3, COMT, COPA, COPB1, COPB2, COPG1, COPS9, COPZ1, COQ4, CORO1A, CORO1B, CORO7, COX14, COX17, COX20, COX4I1, COX5A, COX5B, COX6A1, COX6B1, COX6C, COX7A2, COX7B, COX7C, COXFA4, CPNE3, CPNE5, CPSF2, CREB3L2, CREBRF, CRELD2, CRIP1, CRTAP, CRYBB1, CSAG1, CSDE1, CSK, CSNK1G2, CSNK1G3, CSNK2A1, CSRNP1, CST3, CST6, CSTB, CTAG2, CTBS, CTNNAL1, CTNNB1, CTSB, CTSD, CTSF, CTSH, CTSO, CTSS, CTSW, CUTA, CXCR4, CYBA, CYCS, CYLD, CYRIA, CYRIB, CYTIP, CYTL1, DAB2, DAD1, DAP3, DAPK1, DARS1, DAZAP1, DBI, DCAF13, DCPS, DCTN3, DDA1, DDT, DDX1, DDX11, DDX17, DDX18, DDX21, DDX24, DDX27, DDX39A, DDX59, DECR1, DEDD2, DENND10, DENND2C, DENND3, DENR, DEPTOR, DERL1, DERL3, DESI1, DESI2, DFFA, DHFR, DHRS7, DKK1, DNAJB6, DNAJC1, DNAJC10, DNAJC15, DNAJC19, DNAJC4, DNAJC8, DNPH1, DOK3, DPEP1, DPH7, DPM3, DPP7, DPY19L1, DPY30, DRAP1, DSTN, DTWD1, DUS1L, DUSP2, DUSP22, DUSP23, DUSP5, DUSP6, DYNC1I2, DYNLL1, EBNA1BP2, ECH1, ECHDC1, ECHS1, ECI2, EDEM1, EDEM3, EEF1B2, EEF2KMT, EHD1, EID1, EIF1, EIF1AD, EIF1AX, EIF1AY, EIF1B, EIF2AK1, EIF2AK3, EIF2B3, EIF2S1, EIF2S2, EIF2S3, EIF3A, EIF3E, EIF3F, EIF3G, EIF3J, EIF3K, EIF3L, EIF3M, EIF4A2, EIF4B, EIF4EBP1, EIF4EBP2, EIF4G1, EIF4G2, EIF4H, EIF5B, ELF1, ELL2, ELOB, ELOC, ELP5, EMB, EMC2, EMC4, EMC6, EMC7, EML4, ENO1, ENSA, ENY2, EPAS1, EPB41, EPC1, EPHX1, EPRS1, ERAP2, ERGIC1, ERGIC2, ERGIC3, ERH, ERLEC1, ERN1, ESF1, ESR1, ESYT1, ETFB, EVA1B, EXOSC1, EZR, F12, FABP5, FAM107B, FAM114A2, FAM120A, FAM13A, FAM162A, FAM174B, FAM32A, FAM3C, FARSB, FAU, FBH1, FBL, FBP1, FBXO16, FBXO22, FBXW7, FCMR, FCRL2, FDPS, FDX1, FEM1B, FERMT3, FGD4, FH, FICD, FIS1, FKBP11, FKBP2, FKBP3, FKBP4, FKBP8, FMC1, FMN1, FMNL1, FNBP1, FNIP1, FOS, FOXN3, FOXO3, FOXP1, FRZB, FSAF1, FTH1, FUBP1, FUCA2, FUNDC2, FXN, G0S2, G3BP1, G3BP2, GAB1, GABARAPL1, GABPB1, GADD45A, GADD45B, GADD45GIP1, GALK2, GALNT2, GAPDH, GAR1, GARS1, GART, GAS6, GATM, GDI2, GDPD3, GEMIN6, GFPT1, GIGYF1, GIGYF2, GLCCI1, GLMP, GLRX2, GLT8D1, GLUL, GMFG, GNAS, GNG7, GNL3, GNPDA1, GNPNAT1, GOLGA3, GOLM2, GOLPH3L, GOPC, GOSR2, GPANK1, GPATCH4, GPBP1, GPR137, GPRIN3, GPX4, GRB2, GRK2, GRN, GRPEL1, GSPT1, GSTK1, GSTO1, GTF2A1, GTF2A2, GTF2E2, GTF2H5, GTF3C6, GUK1, GULP1, H1-10, H1-2, H1-3, H1-4, H2AJ, H3-3A, H3-3B, H4C3, HACD3, HADHA, HADHB, HAPLN3, HAX1, HBP1, HCST, HDAC2, HDAC9, HDDC2, HDGF, HDLBP, HERPUD1, HERPUD2, HEXB, HGF, HIBCH, HIGD2A, HLA-A, HLA-B, HLA-C, HLA-DMA, HLA-DPA1, HLA-DPB1, HLA-DQA1, HLA-DQA2, HLA-DQB1, HLA-DRA, HLA-DRB1, HLA-DRB5, HLA-E, HM13, HMGB1, HMGB2, HMGB3, HMGN2, HMGN3, HNRNPA0, HNRNPA1, HNRNPA2B1, HNRNPA3, HNRNPAB, HNRNPC, HNRNPD, HNRNPDL, HNRNPH1, HNRNPH3, HNRNPK, HNRNPR, HNRNPU, HOMER3, HP1BP3, HPF1, HSBP1, HSD17B10, HSDL2, HSP90AA1, HSP90AB1, HSP90B1, HSPA13, HSPA5, HSPA9, HSPB1, HSPD1, HSPE1, HUWE1, HYCC1, HYCC2, HYKK, HYOU1, IARS1, IARS2, IBTK, ICAM2, ICAM3, ICE2, ID2, ID3, IDH2, IDS, IDUA, IER2, IFI16, IFI27, IFI27L1, IFI27L2, IFI6, IFITM1, IFITM2, IFNAR1, IFNAR2, IFNGR1, IFNGR2, IFRD1, IFT57, IGF1, IK, IKBIP, IKZF1, IKZF3, IL10RA, IL16, IL2RG, IL6R, ILF3, IMP3, INAVA, INPP4A, INSR, IP6K1, IPO7, IQGAP1, IQGAP2, IRAG2, IRF1, IRF2, IRF2BP2, IRF2BPL, IRF4, IRF7, ISCA1, ISG15, ISG20L2, ITGA8, ITGAE, ITGB1, ITGB7, ITM2A, ITM2B, IVD, JADE1, JCHAIN, JMJD1C, JMY, JOSD2, JPT1, JSRP1, JTB, JUN, JUNB, JUND, KCMF1, KCNK1, KCNK6, KCNN3, KDELR1, KDELR3, KGD4, KIAA0040, KIAA1217, KIF21A, KLF10, KLF13, KLF2, KLF3, KLF6, KLHL24, KMT2A, KMT2C, KMT2E, KNOP1, KPNB1, KRAS, KRT10, KRT18, KRT8, KRTCAP2, KTN1, LAGE3, LAIR1, LAMP1, LAMP5, LAMTOR1, LAMTOR2, LAMTOR5, LAP3, LAPTM5, LARP1, LARP1B, LARP4, LARS1, LCP1, LDHA, LDHB, LENG8, LGALS1, LGALS3BP, LGMN, LILRB4, LIMD2, LITAF, LLPH, LMAN1, LMAN2, LMF1, LMO4, LPCAT4, LPIN1, LRIF1, LRPPRC, LRRC58, LRRC59, LRRFIP1, LSAMP, LSM1, LSM10, LSM2, LSM3, LSM7, LSP1, LSR, LTB, LTN1, LY96, LYAR, LYPLAL1, LYRM2, MAFB, MAFF, MAGEA3, MAGED1, MAGI2, MAGOHB, MAGT1, MAN1A1, MAN1A2, MAN2A1, MANEA, MANF, MAP1LC3B, MAP2K3, MAP3K13, MAP3K8, MAP7D3, MAPKAPK2, MARCHF6, MARCHF9, MARCKS, MARCKSL1, MAT2A, MAT2B, MBNL1, MCEE, MCM7, MCRIP1, MCRIP2, MCTS1, MCUR1, MDH1, MDM2, MED10, MED31, MEI1, MESD, MESP1, METAP2, METTL5, MEX3C, MFAP1, MGAT2, MGAT4B, MGLL, MGST2, MGST3, MIA2, MIA3, MIB1, MICOS10, MID1IP1, MIEF1, MINDY2, MKNK2, MLC1, MLEC, MLLT3, MLX, MMADHC, MOB2, MPC1, MPC2, MPG, MPHOSPH10, MPI, MPLKIP, MRPL1, MRPL14, MRPL18, MRPL19, MRPL20, MRPL22, MRPL23, MRPL24, MRPL27, MRPL32, MRPL33, MRPL34, MRPL35, MRPL36, MRPL40, MRPL42, MRPL51, MRPL52, MRPL54, MRPL55, MRPL57, MRPS10, MRPS14, MRPS16, MRPS18A, MRPS18B, MRPS18C, MRPS21, MRPS23, MRPS33, MRPS34, MRPS5, MRPS9, MRTO4, MSL3, MSN, MSRB2, MSTO1, MT2A, MTA1, MTAP, MTCH1, MTDH, MTHFD2, MTIF3, MTLN, MTPN, MTR, MTURN, MYC, MYL12B, MYL6, MYO5A, MZB1, MZT2A, N4BP2L1, NAA38, NABP1, NAGK, NAMPT, NANS, NAP1L1, NARF, NARS1, NAXE, NCBP2AS2, NCF4, NCKAP1L, NCSTN, NDUFA1, NDUFA2, NDUFA3, NDUFA8, NDUFAB1, NDUFAF1, NDUFAF2, NDUFAF3, NDUFAF8, NDUFB1, NDUFB10, NDUFB11, NDUFB2, NDUFB3, NDUFB4, NDUFB6, NDUFC1, NDUFS1, NDUFS2, NDUFS5, NDUFV1, NDUFV2, NDUFV3, NEDD4L, NEDD8, NELFE, NENF, NES, NFATC2IP, NFE2L2, NFKB2, NFKBIA, NFKBIZ, NFXL1, NHERF1, NHLRC3, NHP2, NICOL1, NIFK, NINJ1, NKTR, NME1, NMT1, NOC3L, NOL7, NOLC1, NOP10, NOP14, NOP53, NOP56, NOP58, NOPCHAP1, NPC2, NPDC1, NPM1, NPM3, NR1D2, NR1H2, NR4A1, NRP2, NSA2, NSRP1, NT5C, NT5DC2, NTHL1, NUAK1, NUCB1, NUCB2, NUCKS1, NUCLEOLIN, NUDT4, NUDT5, NUFIP2, NUGGC, NUS1, NXPE3, OAS1, OAS2, OAT, OAZ1, OCIAD1, ODC1, OGA, OR7C1, ORAI2, ORC3, ORMDL2, OSER1, OST4, OSTC, OTUD1, OTULIN, OTULINL, OXA1L, P2RX5, P2RX7, PA2G4, PABPC1, PABPC4, PABPN1, PAGE2B, PAGE5, PAICS, PAIP1, PAIP2, PAIP2B, PAK1IP1, PAK2, PALD1, PAN3, PAPSS2, PARK7, PARM1, PARP1, PARP14, PAXX, PBRM1, PCBP1, PCBP2, PCDH9, PCF11, PCGF5, PCIF1, PCMT1, PCOLCE2, PCYOX1, PDCD11, PDCD2, PDCD5, PDCD6, PDCD7, PDE3B, PDE4B, PDHB, PDIA3, PDIA4, PDIA6, PDXK, PEBP1, PELI1, PER1, PET100, PEX16, PFDN2, PFDN4, PFDN6, PGLYRP2, PGRMC2, PHACTR1, PHACTR4, PHF1, PHF19, PHF20L1, PHPT1, PIGF, PIGK, PIGP, PIM1, PIM3, PIN1, PIN4, PITX1, PKHD1L1, PKP2, PLAAT3, PLAC8, PLEKHJ1, PLPP5, PM20D2, PMAIP1, PMEPA1, PMM2, PMVK, PNISR, PNO1, PNP, PNPLA8, PNRC2, POGZ, POLR1D, POLR1G, POLR2A, POLR2F, POLR2I, POLR2K, POLR2L, POLR3K, POP5, POPDC3, POU2AF1, POU2F2, PPA1, PPAT, PPCDC, PPCS, PPDPF, PPIB, PPM1K, PPP1CC, PPP1R15A, PPP1R2, PPP2R2A, PPP3CA, PPP3CC, PPP4R3B, PPP6C, PRCP, PRDM1, PRDM5, PRDX1, PRDX3, PRDX4, PREB, PRELID1, PRKACB, PRKAR2A, PRKCA, PRKDC, PRMT2IP, PRMT5, PRNP, PRPF6, PRPF8, PRR13, PRR7, PRXL2A, PRXL2C, PSAP, PSMA3, PSMA4, PSMA5, PSMA7, PSMB1, PSMB2, PSMB4, PSMB5, PSMB8, PSMD1, PSMD10, PSMD14, PSMD4, PSME1, PSME2, PSMG2, PSMG4, PTBP1, PTCD3, PTGES3, PTMA, PTN, PTPN6, PTPN7, PTPRC, PTRH2, PURA, PUS7L, PYCR2, PYGB, QPRT, QTRT1, R3HDM4, RAB10, RAB11B, RAB11FIP1, RAB30, RAB36, RAC2, RAD1, RAD23A, RAD9A, RALBP1, RALGPS2, RALY, RAN, RAPGEF1, RAPGEF2, RARS2, RASGRP3, RASSF1, RASSF5, RBBP4, RBCK1, RBFA, RBIS, RBM25, RBM28, RBM3, RBM33, RBM38, RBM39, RBM4, RBM46, RBM47, RBM8A, RBMS1, RBPJ, RBX1, RCN1, REEP3, REL, RELA, RELB, RELN, RER1, RESF1, REX1BD, REXO2, RFC1, RGCC, RGS1, RHEB, RHEX, RHOA, RHOB, RHOH, RIC3, RICTOR, RINL, RIOX2, RIPK2, RMDN1, RNASE6, RND3, RNF10, RNF114, RNF126, RNF181, RNF7, RNMT, RNPEPL1, ROMO1, RPAP2, RPF2, RPL10, RPL10A, RPL12, RPL13, RPL13A, RPL14, RPL18, RPL18A, RPL21, RPL22, RPL22L1, RPL23, RPL23A, RPL26, RPL27, RPL27A, RPL29, RPL30, RPL31, RPL34, RPL35, RPL35A, RPL36, RPL36A, RPL36AL, RPL37, RPL37A, RPL38, RPL39, RPL4, RPL41, RPL5, RPL6, RPL7, RPL7L1, RPL9, RPLP0, RPLP1, RPLP2, RPN1, RPN2, RPP25, RPP38, RPRD2, RPS10, RPS11, RPS12, RPS14, RPS15A, RPS16, RPS18, RPS19BP1, RPS2, RPS20, RPS21, RPS23, RPS24, RPS25, RPS27, RPS27L, RPS28, RPS29, RPS3, RPS4X, RPS4Y1, RPS6, RPS6KB2, RPS8, RRAGD, RRAS2, RRBP1, RRP15, RRP1B, RSBN1L, RSL1D1, RTF1, RTN4, RUVBL1, RWDD1, RWDD4, RXYLT1, S100A11, S100A13, S100A4, S100A6, S1PR4, SAMD9L, SAP18, SAR1A, SARAF, SAT1, SBDS, SCAF11, SCAMP3, SCAND1, SCARB2, SCD, SCFD1, SCYL1, SDAD1, SDC1, SDF2L1, SDF4, SDHB, SDHC, SEC11C, SEC13, SEC23B, SEC24D, SEC31A, SEC61B, SEC61G, SEC62, SEC63, SEL1L, SEL1L3, SELENOM, SELENOP, SELENOS, SELENOT, SELPLG, SEM1, SEMA4A, SEPTIN1, SEPTIN11, SEPTIN2, SEPTIN6, SERBP1, SERF2, SERP1, SET, SF1, SF3A2, SF3B2, SF3B5, SF3B6, SFN, SFPQ, SFT2D1, SFXN1, SGTA, SH3BP5, SH3GLB1, SH3GLB2, SHC1, SHFL, SIK3, SIL1, SIVA1, SKIC3, SKIC8, SLC15A3, SLC16A10, SLC1A5, SLC25A20, SLC25A36, SLC25A5, SLC25A6, SLC30A7, SLC35F2, SLC38A1, SLC38A5, SLC39A4, SLC39A8, SLC40A1, SLC50A1, SLC71A1, SLC9D1, SLCO4A1, SLIRP, SLTM, SMAD5, SMAP2, SMARCA2, SMC3, SMIM14, SMIM19, SMIM20, SMIM26, SMIM7, SMOX, SMPDL3B, SMYD3, SNAPC5, SNRNP70, SNRPA1, SNRPB2, SNRPC, SNRPD1, SNRPD2, SNRPD3, SNRPE, SNRPF, SNRPG, SNRPN, SNU13, SNX18, SNX5, SNX6, SNX9, SOD1, SON, SP100, SPAG4, SPATS2, SPCS1, SPCS2, SPCS3, SPECC1, SPINT2, SPOCK2, SPOP, SPRED1, SPSB3, SPTSSA, SQSTM1, SRA1, SRD5A3, SREK1, SRGN, SRM, SRP14, SRP19, SRP54, SRP72, SRPK1, SRPRA, SRPRB, SRRM1, SRSF10, SRSF2, SRSF9, SSB, SSBP1, SSBP4, SSH2, SSNA1, SSR1, SSR2, SSR3, SSR4, ST13, ST14, ST3GAL5, ST6GAL1, ST6GALNAC6, STARD10, STARD7, STAT3, STIP1, STK17A, STK17B, STK4, STRAP, STT3A, STUB1, STX11, STX5, SUB1, SUCLG1, SUMO2, SUN1, SUPT16H, SURF4, SURF6, SVOP, SYK, SYNC, SYNCRIP, SYNE3, SYNM, SYNRG, SYTL1, TAF10, TAF12, TAF6L, TAF7, TAF9, TAMALIN, TANC1, TAP1, TAPBP, TARS1, TASOR2, TATDN1, TBC1D9, TBCA, TBCEL, TBXAS1, TCEA1, TCEAL4, TCEAL8, TCF4, TDG, TENT5C, TES, TET1, TEX9, TFAM, TFEB, THEM4, THOC7, TIMCC, TIMM10, TIMM17A, TIMM8B, TIMMDC1, TIMP1, TIMP2, TIPRL, TJP1, TLE1, TLE4, TLE5, TLK1, TLN1, TLNRD1, TLR4, TM9SF2, TM9SF3, TMA16, TMBIM4, TMBIM6, TMCO1, TMED10, TMED2, TMED9, TMEM106B, TMEM106C, TMEM123, TMEM147, TMEM14B, TMEM14C, TMEM156, TMEM160, TMEM165, TMEM167A, TMEM214, TMEM223, TMEM230, TMEM238, TMEM243, TMEM256, TMEM258, TMEM259, TMEM45A, TMEM50A, TMEM59, TMEM63A, TMEM9, TMEM9B, TMSB10, TMSB4X, TMT1A, TMUB1, TMX1, TNFAIP3, TNFRSF13B, TNFRSF14, TNFRSF17, TNIP1, TNPO1, TNS3, TOB1, TOMM20, TOMM5, TOMM7, TOP1, TOR3A, TP53I11, TPD52, TPM3, TPM4, TPR, TPST2, TRA2A, TRAF3IP3, TRAF4, TRAM1, TRAPPC3, TRIB1, TRIM27, TRIM44, TRIM47, TRIM55, TRIP11, TRIR, TRMT10C, TRPV3, TSC22D3, TSEN15, TSHR, TSLIG1, TSLIG3A, TSNAX, TSPO, TSPYL2, TSR1, TSSC4, TSTD1, TTC1, TTC3, TUBA1B, TUBB, TUBB4B, TXLNA, TXN, TXNDC17, TXNIP, TXNRD1, TYMP, TYW3, TZMP1, U2AF1, U2AF1L4, UAP1, UBA1, UBA52, UBALD2, UBAP2, UBAP2L, UBC, UBE2A, UBE2B, UBE2D2, UBE2D3, UBE2G1, UBE2G2, UBE2H, UBE2I, UBE2K, UBE2M, UBE2Q1, UBIAD1, UBL5, UBTF, UBXN1, UBXN4, UBXN6, UCHL5, UCP2, UFC1, UFL1, UFM1, UFSP2, UGGT1, UHMK1, UQCC2, UQCC3, UQCC5, UQCR10, UQCR11, UQCRB, UQCRC1, UQCRFS1, UQCRH, UQCRQ, USF2, USO1, USP12, USP14, USP7, UTP11, VAMP2, VARS1, VCP, VDAC3, VEGFA, VEGFB, VIM, VKORC1, VKORC1L1, VOPP1, VPS13C, VPS28, VPS36, VPS37B, VPS51, VSIR, WASF2, WASHC4, WDR12, WDR3, WDR43, WDR74, WFS1, WHAMM, WHRN, WIPF1, WIPI2, WNK1, WNT5A, WTAP, XBP1, XIAP, XRCC5, XRRA1, YIPF2, YME1L1, YPEL5, YTHDF2, YWHAE, YWHAG, YWHAH, YWHAZ, YY1, ZBP1, ZBTB38, ZC3H11A, ZC3H15, ZCRB1, ZDHHC14, ZFAND2A, ZFAND6, ZFP36, ZFP36L2, ZFPL1, ZKSCAN1, ZNF106, ZNF207, ZNF22, ZNF32, ZNF322, ZNF37A, ZNF428, ZNF593, ZNF595, ZNF664, ZNF706, ZNF770, ZNF800, ZNHIT6, ZNRD2, ZRANB2
